Paper: PMC11967253
Gene lists read by software from the paper's tables and supplementary files (Rummagene). Names were converted to human gene symbols, whatever the organism studied; row order is not kept.

Column: CAS-116-1126.nxml-TABLE_2-Gene
Genes (20): ATG2B, BCORL1, CREBBP, DNMT3A, EP300, ETV6, FBXW7, FLT3, GATA3, JAK1, JAK3, KMT2D, MED12, NOTCH1, NRAS, PHF6, PTEN, RELN, SUZ12, WT1

Column: CAS-116-1126-s003.xls-Table_S1-Supplementary_Table_S1_175-gene_panel_applied_in_the_NGS
Genes (175): ABCB1, ABL1, AKT1, ALK, ANKRD26, APC, ARID1A, ARID1B, ARID2, ARID5B, ASXL1, ASXL2, ATG2B, ATM, ATRX, BCL6, BCOR, BCORL1, BIRC3, BLM, BPGM, BRAF, BRCA2, BRINP3, BRIP1, CALR, CBL, CBLC, CCND2, CCND3, CD28, CD79B, CDC25C, CDKN1A, CDKN1B, CDKN2A, CDKN2B, CEBPA, CHD8, CNOT3, CREBBP, CSF1R, CSF3R, CSMD1, CTCF, CUX1, CXCR4, DDX3X, DDX41, DIS3, DNM2, DNMT3A, DNMT3B, EBF1, EED, EGFR, EGLN1, EP300, EPHA7, ETV6, EZH2, FAT1, FBXO11, FBXW7, FGFR3, FLT3, FOXO1, GAB2, GATA2, GATA3, GFI1, GNA13, GNAI2, GNAS, GNB1, IDH1, IDH2, IKZF1, IL7R, JAK1, JAK2, JAK3, KDM6A, KIT, KLF2, KMT2A, KMT2B, KMT2D, KRAS, LCOR, LYST, MCL1, MED12, MEF2B, MFHAS1, MTOR, MYC, MYCN, MYOM2, NF1, NOTCH1, NOTCH2, NOTCH3, NOTCH4, NPM1, NRAS, NSD2, NTRK1, PALB2, PDGFRA, PHF6, PIK3CD, PIM2, PLCG1, PLCG2, PPM1D, PRDM1, PRF1, PRKCB, PRKD2, PRKDC, PRPF8, PTEN, PTPN1, PTPN11, PTPRD, RAD21, RB1, RBBP6, RELN, RET, RHOA, ROS1, RPL10, RUNX1, SBDS, SETBP1, SETD1B, SETD2, SETDB1, SF1, SF3A1, SF3B1, SGK1, SH2B3, SMC1A, SMC3, SP140, SPEN, SRP72, STAT5B, STAT6, SUZ12, TAL1, TBL1XR1, TCF3, TERT, TET2, TNFAIP3, TOX, TP53, TPMT, TRAF2, TRAF3, U2AF1, UBR5, UNC13D, USP7, VAV1, VHL, WT1, XPO1, ZBTB7A, ZMYM3, ZNF292

Column: CAS-116-1126-s001.xls-Table_S4-Supplementary_Table_S4_Differential_analysis_of_the_E3_cluster_vs_the_other_clusters
Genes (452): ABLIM1, ACAT2, ACTN4, ADA, ADGRG1, AEBP1, AKR1C3, ALYREF, ANKRD28, ANP32E, APEX1, APOBEC3G, APRT, ARHGAP11A, ARHGAP25, ARL6IP1, ARMH1, ARPC2, ARPP21, ASAH1, ASPM, ATAD2, ATAD5, ATP6V0B, ATP6V0E1, B2M, B4GALT6, BAALC, BARD1, BCL11B, BCL2L1, BIN1, BIN2, BIRC5, BRCA1, BRCA2, BST2, BTG1, BTG2, BTK, BUB3, C12orf57, C1QTNF4, C21orf58, CALHM6, CALM1, CALM2, CAMK4, CARHSP1, CASP3, CAT, CBX1, CBX5, CCDC14, CCDC167, CCDC28B, CCDC34, CCNB2, CCND2, CCND3, CD1A, CD1B, CD1E, CD2, CD244, CD247, CD300A, CD34, CD37, CD38, CD3D, CD3E, CD3G, CD44, CD48, CD53, CD63, CD7, CD74, CD79B, CD82, CD96, CDC45, CDK1, CDK5RAP3, CDKN3, CDT1, CENPF, CENPH, CENPK, CENPM, CENPN, CENPU, CENPW, CEP70, CEP78, CEP85L, CFLAR, CHAF1A, CHD1, CHEK1, CKAP2, CKS1B, CKS2, CLIC1, CLSPN, CNN2, COMMD7, COMT, CORO1A, COX8A, CSF3R, CSTB, CTSD, CTSG, CTSS, CTSW, CXCR4, CXXC5, CYB561, CYBA, CYTL1, DCK, DDAH2, DDIT4, DDX39A, DEK, DENND10, DHFR, DNAJC1, DNAJC9, DNMT1, DNTT, DTX1, DTYMK, DUT, DYNC2I2, EBPL, EGFL7, EIF3A, EMID1, ETV6, EZH2, FAM111A, FANCI, FBXO25, FEN1, FES, FTL, FUS, FXYD2, FXYD5, FYB1, GALNT2, GAPDH, GAPT, GCNT1, GIMAP7, GINS2, GLIPR1, GLIPR2, GMNN, GNG11, GPX1, GRAP2, GSTP1, GYPC, H1-0, H1-10, H1-2, H1-3, H2AC20, H2AX, H2AZ1, H4C3, HCST, HELLS, HHEX, HINT1, HIVEP3, HLA-A, HLA-B, HLA-C, HLA-DMA, HLA-DPA1, HLA-DPB1, HLA-DRA, HLA-DRB1, HLA-E, HMGA1, HMGB1, HMGB2, HMGN2, HMGN5, HNRNPA0, HNRNPA2B1, HNRNPD, HP1BP3, HPGDS, HRH2, HSH2D, HSP90AA1, HSP90AB1, HSP90B1, HSPB1, ICAM3, IFITM1, IFITM2, IFITM3, IFTAP, IGF2R, IGFBP6, IGFBP7, IGLL1, IL18, IL7R, INPP5D, IQGAP2, IRF1, ITGA4, ITM2A, JARID2, JUN, JUP, KCNAB2, KIF20B, KIF22, KLF6, KPNA2, LAMTOR1, LAMTOR4, LAPTM5, LAT, LAT2, LCK, LCP1, LEF1, LETM1, LGALS1, LGALS9, LIG1, LIMD2, LMNB1, LRR1, LRRC28, LSM4, LSP1, LST1, LTB, LY6E, LYL1, LYN, MACF1, MACROH2A1, MAD2L1, MAD2L2, MAL, MAP1A, MAP7, MARCKS, MARCKSL1, MATK, MBOAT7, MBP, MCM3, MCM4, MCM5, MCM6, MCM7, MCTP2, MDM4, MEF2C, MFAP4, MGLL, MKI67, MME, MND1, MPG, MPP1, MPST, MRPL57, MT-ND1, MT-ND2, MT-ND3, MTRFR, MYO1F, MYO1G, MZB1, NASP, NDC80, NDST3, NFE2, NIN, NKG7, NOP53, NOTCH1, NPC2, NR3C1, NSD2, NSG1, NT5C, NUCB2, NUCKS1, NUDT1, NUSAP1, ORAI3, ORC6, PCGF5, PCLAF, PCNA, PDLIM1, PGLS, PGM2L1, PHGDH, PIM1, PLAAT4, PLAC8, PLP2, PPP1R18, PRAM1, PRKCB, PRPS2, PRR5L, PRSS57, PSAP, PSIP1, PSMA6, PSMC3, PTCRA, PTMA, PTP4A2, PTPN2, PTPN7, PTTG1, PXMP2, PYCARD, RAB11FIP1, RAB37, RAD21, RAD51AP1, RANBP1, RASGRP1, RCAN1, RCBTB2, RFC4, RHOG, RNASEH2B, RNASET2, RNF130, RNF220, RPA3, RPL39L, RPL8, RRM1, RRM2, RUFY3, RUNX3, S100A4, S100Z, S1PR4, SASH3, SCAI, SCGB3A1, SELENOW, SELL, SERPINB1, SERPINB6, SH2D1A, SH3BGRL3, SH3BP5, SIVA1, SKA2, SKAP2, SLBP, SLC29A1, SLC39A3, SLFN5, SMC2, SMC3, SMC4, SMIM24, SMURF2, SOCS2, SORL1, SPINK2, SPN, SPNS3, SRPK2, SRSF10, SRSF2, STAT3, STAT5A, STMN1, STT3B, SVIP, SYTL1, TACC3, TALDO1, TASP1, TCF12, TCF7, TES, TESC, TFDP2, TFEC, TGFB1, TIMP2, TK1, TMEM106C, TMEM131L, TMPO, TNFRSF14, TNFRSF18, TNFRSF4, TNFSF10, TNFSF13B, TNRC6C, TOP2A, TPM4, TPX2, TRAF5, TSHR, TSPO, TUBA1A, TUBA1B, TUBB, TUBB4B, TYMS, TYROBP, UBC, UBE2C, UBE2S, UBE2T, UGP2, UGT3A2, UHRF1, UMODL1, USP1, VAMP5, VAMP8, VAT1, VPREB1, VRK1, WDR1, WDR83OS, XBP1, XRCC2, ZEB1, ZMIZ1, ZNF280D, ZNRF1, ZWINT

Column: CAS-116-1126-s015.xls-Table_S5-Supplementary_Table_S5_GSVA_gene_set_used_in_this_study
Genes (44): ABCA9, ABCB1, C20orf203, CACNB4, CALCRL, CCS, CFAP61, CLNK, CMTM2, CRHBP, CXCL2, DST, EMP1, GABRA4, GNG11, H1-0, H2BC12, HOPX, KMT2A, MECOM, MEF2C, MEIS1, MPPED2, NPDC1, NPTX2, NRIP1, PDZRN4, PLCB4, RBPMS, RNF217, SCRN1, SLC6A13, SPON1, ST3GAL1, TMEM25, TMEM74, TPSB2, TPSD1, TPT1, TSC22D1, TTLL10, XIRP2, ZBTB20, ZPBP

Column: CAS-116-1126-s015.xls-Table_S5-Unnamed_1
Genes (44): ATP5MC2, B4GALT6, CCDC152, CDK6, CPA3, CTSC, DSE, EBPL, EEF1A1, EEF1B2, EEF1G, EGFL7, EIF4B, GNPTAB, HINT1, HNRNPA1, HSH2D, HSP90AB1, KIF2A, MACROH2A1, MEST, MRPL57, MSI2, NACA2, NAP1L1, NOP53, PARP1, PCNP, PDLIM1, PEBP1, PRDX6, PSME1, PTPRCAP, RACK1, SELENOP, SELL, SMIM24, SOX4, SPINK2, SPN, SRSF6, TFDP2, TMEM70, TPM4

Column: CAS-116-1126-s015.xls-Table_S5-Unnamed_2
Genes (46): ABCC1, ADGRG6, ANGPT1, CD200, CD34, CEP70, DAPK1, DSE, EEF1A1, FAM110A, FLT3, GBP4, GCSAML, GNA15, GUCY1A1, HOPX, KMT2A, MACF1, MACROH2A1, MECOM, MMRN1, MSI2, NPR3, NRIP1, PCNP, PDZRN4, PIM1, PROM1, PTPRCAP, RAB27B, SCHIP1, SELENOP, SMIM24, SMYD3, SOCS2, SPAG6, SPINK2, TFPI, TMEM123, TMEM70, TPM4, TPSAB1, TPSB2, TPSD1, TPT1, XIRP2

Column: CAS-116-1126-s015.xls-Table_S5-Unnamed_3
Genes (19): ACY3, AIF1, AREG, CD34, DDIT4, FOS, GSN, IQGAP2, JCHAIN, LAT2, LST1, LTB, LY86, NKG7, NR4A2, PRSS2, PRSS57, SOX4, SPINK2

Column: CAS-116-1126-s015.xls-Table_S5-Unnamed_4
Genes (7): ACY3, NEGR1, NPTX2, NREP, PRSS2, SDK2, TRH

Column: CAS-116-1126-s015.xls-Table_S5-Unnamed_5
Genes (8): ADA, AGPS, CD200, CYGB, ENAM, LAIR1, MFAP4, UMODL1

Column: CAS-116-1126-s015.xls-Table_S5-Unnamed_6
Genes (8): ABCC4, CPB1, DEPTOR, FREM1, HACD1, HYAL3, SPINK4, SVOPL

Column: CAS-116-1126-s015.xls-Table_S5-Unnamed_7
Genes (19): ARMH1, CD34, CD7, CD82, CDK6, CKLF, CTHRC1, ETV5, IFITM1, IGLL1, LPAR6, MLLT11, MZB1, RCBTB2, SELL, SERPINB1, SMIM24, SPNS3, TPM4

Column: CAS-116-1126-s015.xls-Table_S5-Unnamed_8
Genes (16): ADGRG1, CDK6, DENND10, FXYD2, GON4L, IGLL1, IL7R, JCHAIN, MAD2L2, MAP1A, MT2A, PCGF5, PRPS2, PTCRA, SELL, UHRF1

Column: CAS-116-1126-s015.xls-Table_S5-Unnamed_9
Genes (16): ADA, ADGRG1, CD1E, CD7, GALNT2, ID1, IL7R, JCHAIN, LIMS2, LRRC28, MAL, MSI2, PTCRA, SELL, TFDP2, UGT3A2

Column: CAS-116-1126-s015.xls-Table_S5-Unnamed_10
Genes (19): ACOT7, ANAPC15, AQP3, CD1A, CD1B, CD1E, CD8A, CD8B, CHRNA3, ELOVL4, HNRNPR, PITPNM2, SH2D1A, SH3TC1, SMC2, SMPD3, TCF7, TTK, UHRF1

Column: CAS-116-1126-s015.xls-Table_S5-Unnamed_11
Genes (19): AEBP1, AQP3, ARPP21, CD1B, CD38, CD52, CD8A, CD8B, ELOVL4, H1-10, LTB, LYST, NFATC3, PTCRA, RAG1, RAG2, SH3TC1, SIT1, SMPD3

Column: CAS-116-1126-s002.xls-Table_S6-Supplementary_Table_S6_ICGS_result_of_24_T-ALL_patients
Genes (403): ABCA13, ABCA2, ACSL1, ACY3, ADAMTS10, ADAMTS17, ADCY6, ADM, AFF3, AGAP1, ALDH1A2, ALOX5, ANGPT1, ANTXR1, AQP3, AQP9, ARL5C, ARPP21, ARRB1, ARRDC4, AZU1, BAALC, BBS7, BCHE, BCL11B, BCL2, BEST3, BMPR1B, BPI, BST1, BTK, C14orf39, C1QTNF4, C3orf52, C5AR1, C9orf43, CACNB3, CALN1, CAMK4, CBX2, CCDC138, CCDC78, CCND3, CCNI2, CD14, CD1A, CD1B, CD1C, CD1D, CD1E, CD244, CD300E, CD34, CD4, CDA, CDH2, CEACAM3, CEACAM4, CEACAM6, CEP128, CERCAM, CFD, CFH, CFP, CHRFAM7A, CHRNA3, CHST13, CHST15, CLCA1, CLEC4A, CLEC5A, CMBL, CMTM8, CNN3, COL24A1, COL2A1, CPED1, CPVL, CR1, CR2, CRISPLD2, CSMD1, CST3, CSTA, CTSG, CXCL16, CXCR1, CXCR2, CYBRD1, CYP2U1, CYP4F3, DBH, DCBLD2, DENND6B, DEPTOR, DHCR24, DHRS3, DNMT3B, DOCK9, DPP4, DSG2, DYNLT5, DYSF, EFEMP1, EGFL7, ELANE, ELOVL4, EMID1, ENO2, EPB41L2, EPB41L5, EPHX2, ERMP1, EVA1B, EXD3, F2R, FA2H, FAM124B, FAM180B, FAT1, FCAR, FCGR2A, FCGR2C, FCGR3B, FCN1, FGR, FLT3, FOLR3, FOXF1, FPR1, FRRS1, FXYD2, FZD2, GABARAPL1, GALNT6, GAS2, GAS6, GBGT1, GBP4, GBP5, GCNT1, GCNT4, GCSAM, GFI1, GGT7, GJC1, GLB1L2, GLT1D1, GNG7, GOLGA8H, GOLGA8K, GOLGA8M, GOLGA8N, GOLGA8O, GOLGA8Q, GOLGA8R, GP6, GPC3, GPR141, GPR160, GPR27, GPT2, HAVCR2, HCK, HDAC4, HES4, HHEX, HK3, HRH2, HSH2D, HSPA6, IFI30, IGF1R, IGFBP7, IGLL1, IL1R2, IL1RN, INSR, IRF5, IRF9, IRGM, IRX1, ITGA1, ITGAX, JPH1, JUP, KANK2, KCNE3, KCNN4, KCTD12, KCTD3, KIF3A, KLF4, KLF5, KLHL33, LAT2, LATS2, LCK, LEF1, LILRA5, LILRB2, LRG1, LRP10, LRP6, LRRC1, LRRC38, LTBP1, LTK, LYZ, LZTS2, MACC1, MAFB, MAL, MAML3, MANEAL, MBOAT2, MCTP2, MDK, MEF2C, MEFV, MEGF6, METRN, MEX3B, MGAM, MGLL, MICAL2, MLC1, MMP25, MMP9, MMRN1, MN1, MNDA, MOCS1, MPO, MPP7, MTA3, MYO5C, MYO7B, MZB1, NCF2, NFAM1, NFATC2, NINL, NIPAL2, NLGN4X, NLRP12, NOG, NOTCH3, NUDT11, NYNRIN, OBSL1, OPALIN, OR10R2, OSCAR, PADI2, PADI4, PAFAH2, PARVB, PCBP3, PCDH9, PCDHB13, PEX5L, PFKFB2, PFN2, PGAP1, PIGZ, PILRA, PITPNM2, PKIA, PKP4, PLBD1, PLCL1, PLCL2, PLD4, PLTP, PLXNA1, PRKCA, PRKCD, PROK2, PROM1, PROSER2, PRR5L, PSAP, PSAT1, PTAFR, PTCH1, PTCRA, PTPN13, PTPN3, PTPRJ, PTPRK, QPCT, RAB27B, RAB31, RAG1, RAG2, RAPGEF5, RASSF6, RAVER2, RELL2, RGPD3, RGPD4, RGS10, RHOU, RHPN1, RIPK2, RIPK4, RNASE2, RNF220, RRAS2, RUSC2, SALL2, SAV1, SCARB2, SCN2A, SCN3A, SCN7A, SCN9A, SERPINA1, SERPINB6, SERPING1, SESTD1, SH3RF1, SHANK3, SHD, SIGLEC9, SIRPB1, SIRPB2, SIX6, SLAIN1, SLC11A1, SLC15A2, SLC16A9, SLC17A9, SLC22A4, SLC29A1, SLC29A2, SLC45A3, SLC7A3, SLC7A7, SLC8A1, SLC9A7, SLIT1, SMIM3, SORT1, SPARC, SPATA20, SPINK2, SPNS2, SPOCD1, SRGAP3, ST18, STARD9, STEAP4, SULT1B1, SUSD4, TBC1D16, TBC1D9, TBX10, TCEAL5, TCIRG1, TEC, TFAP2C, TLR2, TLR4, TLR8, TMEM132D, TMEM200A, TMEM220, TMEM64, TMSB15A, TMT1A, TNFSF4, TPD52, TPM4, TRAK1, TRAT1, TREM1, TRIB1, TSHR, TSPAN13, TSPAN32, TSPYL5, TUSC3, UBE2E2, UMODL1, UPP1, UST, VCAN, VIPR2, VSTM1, WDR41, XYLT1, ZBTB46, ZBTB7B, ZFYVE9, ZNF286A, ZNF300, ZNF418, ZNF521, ZNF618, ZNF704, ZSWIM6
